Paper: PMC6209386
Gene lists read by software from the paper's tables and supplementary files (Rummagene). Names were converted to human gene symbols, whatever the organism studied; row order is not kept.

Column: aau4788_Data_file_S3.xlsx-Villi-gene
Caption: http://advances.sciencemag.org/cgi/content/full/4/10/eaau4788/DC1
Genes (258): ACTA2, ACTG2, ADAM12, AGR2, AGTR1, AHSP, AIF1, AKR1B1, ALAS2, ALDH7A1, ANGPTL4, ANXA1, APOE, AREG, ARG2, ARHGAP29, ARID5B, BDKRB1, BEX1, BLVRB, BPGM, BST2, C1QA, C1QB, CAV1, CCDC102B, CCDC3, CCDC68, CCDC85B, CCL2, CCL4, CCR7, CD14, CD24, CD34, CD36, CD83, CD9, CD93, CFD, CGA, CLDN4, CLDN5, COBLL1, COL1A1, COL1A2, COL3A1, COL5A1, COL5A2, COL6A1, COL6A3, COLEC11, COX4I2, COXFA4L2, COXFA4L3, CRABP2, CRHBP, CRYAB, CSH1, CXCL14, CXCL2, CXCL8, CYP11A1, CYP19A1, CYSTM1, DAB2, DCN, DES, DIO2, DLK1, DNMT1, DSP, DUSP9, EBI3, ECSCR, EFEMP1, EFNA1, EGFL6, EGFL7, EMP1, EPB42, ERVFRD-1, ESAM, F13A1, F3, FCER1G, FCGR2B, FECH, FLT1, FOLR2, FSTL3, FTL, FXYD3, GADD45G, GAP43, GATM, GDF15, GGCT, GNG11, GREM2, GYPA, GYPB, GYPC, H4C3, HAPLN1, HBA1, HBA2, HBE1, HBG1, HBG2, HBM, HBQ1, HBZ, HEMGN, HGF, HLA-G, HMBS, HPGD, HPGDS, HSPB8, HTRA3, HTRA4, ICAM2, IER3, IFI6, IGF2, IGFBP2, IGFBP3, IGFBP5, IGFBP7, IL1B, IL1RN, IL6, IL6ST, INSL4, ISM2, JPT1, KDR, KLF1, KRT18, KRT19, KRT23, KRT7, LAIR2, LGALS1, LGALS16, LGMN, LHFPL6, LMCD1, LTBP1, LUM, LY6E, LYPD3, LYVE1, MARCKS, MARCKSL1, MBNL3, MDK, MEST, MFAP4, MFAP5, MGP, MIMS2, MMP12, MUC15, MYC, MYL9, NGFR, NID2, NNAT, NOTUM, NR4A2, NTS, OGN, OLFML3, PAGE4, PARP1, PCOLCE, PEBP1, PECAM1, PEG10, PERP, PGF, PHLDA2, PKIB, PLA2G2A, PLAC8, PLAUR, PLTP, PLVAP, PMP22, POSTN, PPP1R14A, PRCP, PRDX2, PRKCZ, PRSS8, PRXL2A, PTGDS, PTPRF, QSOX1, RAMP2, REN, RNASE1, RRAD, S100A10, S100A4, S100A9, S100P, SDC2, SECISBP2L, SELENOM, SERPINB2, SERPINE2, SLC13A4, SLC16A3, SLC1A2, SLC22A11, SLC25A37, SLC25A39, SLC39A8, SLC40A1, SLC4A1, SMAGP, SMIM1, SMIM5, SOD2, SPARC, SPINT1, SPINT2, SPP1, SRGN, SRI, SRPX, ST3GAL4, STC1, STOM, TAGLN, TCIM, TFPI, TFPI2, TGFBI, THY1, TIMP1, TM4SF1, TMEM40, TNFAIP6, TNNI2, TPM2, TYROBP, UPP1, VCAN, VGLL1, VSIG4, WFDC1, WNT2, XAGE2, XAGE3

Column: aau4788_Data_file_S3.xlsx-Deciuda-cluster
Caption: http://advances.sciencemag.org/cgi/content/full/4/10/eaau4788/DC1
Genes (6): APC, CCL16, DSC3, DYM, TAC1, TFPT

Column: aau4788_Data_file_S3.xlsx-Deciuda-gene
Caption: http://advances.sciencemag.org/cgi/content/full/4/10/eaau4788/DC1
Genes (302): A2M, ABI3BP, ACKR1, ACSL4, ACTA2, ADAMTS5, ADGRL4, AGR2, AIF1, ANGPT2, APCDD1, APOA1, APOD, AQP1, ARC, ARHGAP29, ARHGDIB, ARL4A, ASPM, ATF3, AURKB, BGN, BIRC5, BTG1, C1QA, C1QB, C1QC, C1R, C1S, C1orf21, CALCRL, CALD1, CAPG, CAV1, CAVIN2, CCL2, CCL21, CCL4, CCL5, CD14, CD2, CD24, CD34, CD37, CD3D, CD3E, CD48, CD52, CD55, CD69, CD7, CD74, CD93, CD96, CDKN1C, CENPE, CENPF, CENPU, CFD, CLDN3, CLDN4, CLDN5, CLEC14A, CLEC4M, CMC1, CNN3, COL14A1, COL18A1, COL1A1, COL1A2, COL3A1, COL4A1, COL4A2, COL6A1, COL6A2, COL6A3, COTL1, COXFA4L2, CP, CPB1, CPVL, CPXM1, CRIP2, CRYAB, CST7, CTHRC1, CTSL, CTSW, CXCL14, CXCL2, CXCL8, CXCR4, CYBB, CYTIP, DCN, DEFB1, DKK1, DNAJA1, DNAJB1, ECSCR, EEF1A1, EGFL7, EGR1, EIF4A3, EMCN, EMP1, ENPP2, EPCAM, EPS8, ERRFI1, F13A1, FABP4, FABP5, FAM167B, FBLN1, FBLN2, FCER1G, FCGR2A, FILIP1L, FOLR2, FOSB, FTL, FYB1, G0S2, GBP1, GEM, GFPT2, GIMAP7, GLRX, GMFG, GNG11, GNLY, GPSM3, GPX3, GUCY1A2, GZMA, GZMB, H2AZ1, H4C3, HCST, HES1, HLA-DMA, HLA-DPA1, HLA-DPB1, HLA-DQA1, HLA-DQB1, HLA-DRA, HLA-DRB1, HMGB2, HMGN2, HMMR, HOPX, HP, HSP90AA1, HSPA1A, HSPB8, HYAL2, ID1, IER3, IFI27, IFI30, IGFBP1, IGFBP2, IGFBP3, IGFBP5, IGFBP6, IL2RB, IL2RG, IL32, IL33, KLRB1, KLRC1, KLRC3, KLRD1, KRT81, KRT86, LAMB1, LCK, LCN2, LEPR, LGALS3, LIMD2, LTB, LUM, LYVE1, LYZ, MARCKSL1, MEDAG, MFAP4, MGP, MGST1, MGST2, MKI67, MMP2, MMRN1, MNDA, MS4A6A, MS4A7, MT1E, MT1F, MT1G, MT2A, MYC, MYH11, MYLK, NDP, NFKBIA, NKG7, NOTCH3, NRP2, NUCB2, NUSAP1, OGN, OLFML2B, OSR2, PAEP, PAPPA, PCCA, PCDH17, PCLAF, PCNA, PDLIM1, PECAM1, PERP, PI15, PLA2G2A, PLAAT4, PLIN2, PLPP3, PPFIBP1, PPP1R14A, PRC1, PRF1, PRL, PROK1, PROX1, PRPS2, PTGDS, PTPRC, PTPRCAP, PTTG1, RAMP2, RAMP3, RELN, REN, REV3L, RGCC, RGS5, RIMKLB, RNASE1, RND3, RRM2, S100A10, SAMD3, SERPINA3, SERPINF1, SLC18A2, SLIT3, SLPI, SMAD1, SMC2, SMC4, SOD2, SPARC, SPINK2, SPON2, SRGN, STAB1, STK17A, STMN1, SULF1, SULF2, SYNE2, SYNPO2, TAGLN, TFF3, TFPI, TGM2, TIMP1, TIMP3, TK1, TM4SF1, TM4SF18, TMEM45A, TNFRSF18, TOP2A, TPM2, TPX2, TREM2, TSC22D1, TSPAN1, TUBA1B, TUBB, TYMS, TYROBP, UACA, UBE2C, VCAN, VWF, WTAP, XCL1, XCL2

Column: aau4788_Data_file_S2.xlsx-villi_pairs-ligand_L
Caption: http://advances.sciencemag.org/cgi/content/full/4/10/eaau4788/DC1
Genes (198): ACER2, ACER3, ADM, AGRP, AGT, ALOX5, ALOX5AP, AMH, ANGPT1, ANGPT2, ANGPTL1, ANXA1, APLN, AREG, ASAH1, ASAH2, ASIP, BDH1, BDNF, BMP2, BMP4, BMP5, BMP6, BMP7, BTC, C3, C5, CCL13, CCL2, CCL22, CCL23, CCL26, CCL28, CCL4, CCL5, CCL7, CCL8, CD70, CHAT, CLEC11A, CSF1, CSF3, CSH1, CSH2, CTF1, CTSG, CX3CL1, CXCL1, CXCL10, CXCL11, CXCL12, CXCL16, CXCL2, CXCL3, CXCL5, CXCL6, CXCL8, CYP19A1, CYP2S1, DLK1, DLL1, DLL3, DLL4, EDN1, EDN2, EDN3, EFNA1, EFNA2, EFNA3, EFNA4, EFNA5, EFNB1, EFNB2, EFNB3, ENPP2, EPO, EREG, FGF1, FGF11, FGF12, FGF13, FGF18, FGF2, FGF7, FGF9, GAL, GCG, GH2, GIP, GLS, GLUD1, GLUD2, HEBP1, HGF, HPGDS, HSD11B1, HSD17B1, HSD17B2, HSD3B1, IDH1, IDH2, IFNB1, IGF1, IGF2, IL10, IL11, IL12A, IL15, IL16, IL18, IL1A, IL1B, IL1RN, IL33, IL4, IL6, INHA, INHBA, INHBB, JAG1, JAG2, KISS1, KNG1, LDHA, LEP, LHB, LIF, LTA, LTA4H, LTB, MDK, MMP1, MST1, NGF, NMU, NPFF, NRG1, NTF3, NTF4, NTS, OSM, OXT, PDGFA, PDGFB, PENK, PGF, PNMT, POMC, PPBP, PPY, PROC, PTDSS1, PTGDS, PTGES, PTGES2, PTGES3, PTGIS, PTGS1, PTGS2, PTHLH, PTN, PYY, RARRES2, RLN1, RLN2, RLN3, SCT, SDHA, SDHB, SDHC, SDHD, SST, TAC1, TAC3, TBXAS1, TGFA, TGFB1, TGFB2, TGFB3, THPO, TNF, TNFSF10, TNFSF14, TNFSF18, TNFSF4, TNFSF8, TNFSF9, VEGFA, VEGFB, VEGFC, VIP, WNT2, WNT3, WNT3A, WNT4, WNT5A, WNT7A, WNT7B

Column: aau4788_Data_file_S2.xlsx-villi_pairs-receptor_R
Caption: http://advances.sciencemag.org/cgi/content/full/4/10/eaau4788/DC1
Genes (205): ACKR1, ACKR2, ACKR3, ACVR1, ACVR1B, ACVR2B, ADCYAP1R1, ADGRB1, ADGRB2, ADRA2A, ADRA2B, ADRA2C, ADRB1, ADRB2, ADRB3, AGTR1, AMHR2, APLNR, BDKRB1, BDKRB2, BMPR1A, BMPR1B, BMPR2, C3AR1, C5AR1, C5AR2, CALCRL, CCR1, CCR10, CCR3, CCR5, CD27, CD4, CHRM2, CHRM3, CHRM5, CMKLR1, CSF1R, CSF3R, CX3CR1, CXCR1, CXCR2, CXCR3, CXCR4, CXCR6, CYSLTR1, CYSLTR2, EDNRA, EDNRB, EGFR, EPHA1, EPHA2, EPHA3, EPHA4, EPHA7, EPHB2, EPHB3, EPHB4, EPHB6, EPOR, ERBB2, ERBB3, ESR1, ESR2, F2R, F2RL3, FGFR1, FGFR2, FGFR3, FGFR4, FLT1, FLT4, FPR1, FPR2, FPR3, FUZ, FZD1, FZD10, FZD2, FZD3, FZD5, FZD6, FZD7, FZD8, FZD9, GALR2, GHR, GIPR, GLP2R, GPER1, GPR107, GRM2, GRM3, HCAR1, HCAR2, IFNAR1, IFNAR2, IGF1R, IGF2R, IL10RA, IL10RB, IL11RA, IL12RB1, IL12RB2, IL13RA1, IL15RA, IL18R1, IL1R1, IL1R2, IL2RB, IL2RG, IL33R, IL4R, IL6R, IL6ST, KDR, KISS1R, KIT, LEPR, LHCGR, LIFR, LPAR1, LPAR2, LPAR4, LPAR5, LPAR6, LTB4R, LTB4R2, LTBR, MC1R, MET, MPL, MST1R, NGFR, NMUR1, NOTCH1, NOTCH2, NOTCH3, NOTCH4, NPFFR2, NPY1R, NPY5R, NR3C1, NRP1, NRP2, NTRK1, NTRK2, NTRK3, NTSR1, OPRK1, OSMR, OXGR1, OXTR, PAQR3, PAQR4, PAQR5, PAQR6, PAQR7, PAQR8, PAQR9, PDGFRA, PDGFRB, PGR, PRLR, PTGDR2, PTGER2, PTGER3, PTGER4, PTGFR, PTGIR, PTH1R, PTH2R, PTPRB, PTPRZ1, RXFP1, S1PR1, S1PR2, S1PR3, S1PR4, S1PR5, SDC3, SSTR1, SSTR2, SUCNR1, TACR1, TACR2, TBXA2R, TEK, TGFBR1, TGFBR2, TGFBR3, TNFRSF10A, TNFRSF10B, TNFRSF10C, TNFRSF10D, TNFRSF11B, TNFRSF14, TNFRSF18, TNFRSF1A, TNFRSF1B, TNFRSF4, TNFRSF8, TNFRSF9, VIPR1, VIPR2

Column: aau4788_Data_file_S2.xlsx-decidua_pairs-ligand_L
Caption: http://advances.sciencemag.org/cgi/content/full/4/10/eaau4788/DC1
Genes (187): ACER3, ADM, AGT, ALOX5, ALOX5AP, ANGPT1, ANGPT2, ANGPTL1, ANXA1, APLN, AREG, ASAH1, ASIP, BDH1, BDNF, BMP2, BMP4, BMP6, BTC, C3, C5, CCL13, CCL17, CCL19, CCL2, CCL20, CCL21, CCL22, CCL23, CCL25, CCL26, CCL28, CCL4, CCL5, CCL7, CCL8, CD40LG, CD70, CLEC11A, CSF1, CSF2, CSF3, CSH1, CTF1, CTSG, CX3CL1, CXCL1, CXCL10, CXCL11, CXCL12, CXCL13, CXCL16, CXCL2, CXCL3, CXCL5, CXCL8, CXCL9, DLL1, DLL3, DLL4, EDN1, EDN3, EFNA1, EFNA2, EFNA3, EFNA4, EFNA5, EFNB1, EFNB2, EFNB3, EGF, ENPP2, EPO, EREG, F2, FASLG, FGF10, FGF11, FGF12, FGF13, FGF14, FGF18, FGF2, FGF7, FGF8, FGF9, FLT3LG, GAL, GLS, GLUD1, GLUD2, HDC, HEBP1, HGF, HPGDS, HSD11B1, HSD17B1, HSD17B2, IFNG, IGF1, IGF2, IL10, IL11, IL13, IL15, IL16, IL18, IL1A, IL1B, IL1RN, IL2, IL3, IL33, IL6, IL7, INHA, INHBA, INHBB, JAG1, JAG2, KISS1, KNG1, LDHA, LIF, LTA, LTA4H, LTB, MDK, MMP1, MST1, NDP, NGF, NMU, NRG1, NTF3, OSM, OXT, PDGFA, PDGFB, PENK, PGF, PNMT, POMC, PPY, PRL, PTDSS1, PTGDS, PTGES, PTGES2, PTGES3, PTGIS, PTGS1, PTGS2, PTHLH, PTN, PYY, RARRES2, RLN1, RLN2, SCT, SDHA, SDHB, SDHC, SDHD, SST, TBXAS1, TGFA, TGFB1, TGFB2, TGFB3, TNF, TNFSF10, TNFSF11, TNFSF14, TNFSF4, TNFSF8, TNFSF9, VEGFA, VEGFB, VEGFC, WNT1, WNT2, WNT3, WNT4, WNT5A, XCL1, XCL2

Column: aau4788_Data_file_S2.xlsx-decidua_pairs-receptor_R
Caption: http://advances.sciencemag.org/cgi/content/full/4/10/eaau4788/DC1
Genes (192): ACKR1, ACKR2, ACKR3, ACKR4, ACVR1, ACVR1B, ACVR2B, ADGRB1, ADRA1D, ADRA2A, ADRA2B, ADRA2C, ADRB1, ADRB2, AGTR1, APLNR, AVPR1A, AVPR2, BDKRB1, BDKRB2, BMPR1A, BMPR1B, BMPR2, C3AR1, C5AR1, CALCRL, CCR1, CCR10, CCR2, CCR5, CCR6, CCR7, CCR9, CD27, CD4, CD40, CMKLR1, CSF1R, CSF2RB, CSF3R, CX3CR1, CXCR1, CXCR2, CXCR3, CXCR4, CXCR5, CXCR6, CYSLTR1, CYSLTR2, EDNRA, EDNRB, EGFR, EPHA1, EPHA2, EPHA4, EPHA5, EPHA7, EPHB1, EPHB2, EPHB3, EPHB4, EPHB6, EPOR, ERBB2, ERBB3, ESR1, ESR2, F2R, F2RL2, F2RL3, FAS, FGFR1, FGFR2, FGFR3, FLT1, FLT3, FLT4, FPR1, FPR3, FUZ, FZD1, FZD2, FZD3, FZD4, FZD5, FZD6, FZD8, GALR2, GHR, GPER1, GPR107, GRM4, GRM7, HCAR1, HCAR2, HRH1, HRH2, HRH4, IFNGR1, IFNGR2, IGF1R, IGF2R, IL10RA, IL10RB, IL11RA, IL13RA1, IL13RA2, IL15RA, IL18R1, IL18RAP, IL1R1, IL1R2, IL2RA, IL2RB, IL2RG, IL33R, IL4R, IL6R, IL6ST, IL7R, KDR, KISS1R, KIT, LIFR, LPAR1, LPAR2, LPAR3, LPAR4, LPAR5, LPAR6, LTB4R, LTBR, MC1R, MET, MST1R, NGFR, NMUR1, NOTCH1, NOTCH2, NOTCH3, NOTCH4, NPY1R, NR3C1, NRP1, NRP2, NTRK1, NTRK2, NTRK3, OPRM1, OSMR, OXTR, PDGFRA, PDGFRB, PRLR, PTGDR, PTGER2, PTGER3, PTGER4, PTGFR, PTGIR, PTH1R, PTPRB, PTPRZ1, RXFP1, S1PR1, S1PR2, S1PR3, S1PR4, S1PR5, SCTR, SDC3, SSTR2, SUCNR1, TBXA2R, TEK, TGFBR1, TGFBR2, TGFBR3, TNFRSF10A, TNFRSF10B, TNFRSF10C, TNFRSF10D, TNFRSF11A, TNFRSF11B, TNFRSF14, TNFRSF1A, TNFRSF1B, TNFRSF4, TNFRSF8, TNFRSF9, VIPR2, XCR1

Column: aau4788_Data_file_S2.xlsx-decidua-villi_pairs-ligand_L
Caption: http://advances.sciencemag.org/cgi/content/full/4/10/eaau4788/DC1
Genes (225): ACER2, ACER3, ADM, AGRP, AGT, ALOX5, ALOX5AP, ANGPT1, ANGPT2, ANGPTL1, ANXA1, APLN, AREG, ASAH1, ASAH2, ASIP, BDH1, BDNF, BMP2, BMP4, BMP5, BMP6, BMP7, BTC, C3, C5, CCL13, CCL17, CCL19, CCL2, CCL20, CCL21, CCL22, CCL23, CCL25, CCL26, CCL28, CCL4, CCL5, CCL7, CCL8, CD40LG, CD70, CLEC11A, CSF1, CSF2, CSF3, CSH1, CSH2, CTF1, CTSG, CX3CL1, CXCL1, CXCL10, CXCL11, CXCL12, CXCL13, CXCL16, CXCL2, CXCL3, CXCL5, CXCL6, CXCL8, CXCL9, CYP19A1, CYP2S1, DLK1, DLL1, DLL3, DLL4, EDN1, EDN2, EDN3, EFNA1, EFNA2, EFNA3, EFNA4, EFNA5, EFNB1, EFNB2, EFNB3, EGF, ENPP2, EPO, EREG, F2, FASLG, FGF1, FGF10, FGF11, FGF12, FGF13, FGF14, FGF18, FGF2, FGF7, FGF8, FGF9, FLT3LG, FSHB, GAL, GCG, GH2, GIP, GLS, GLUD1, GLUD2, HDC, HEBP1, HGF, HPGDS, HSD11B1, HSD17B1, HSD17B2, HSD3B1, IDH1, IDH2, IFNB1, IFNG, IGF1, IGF2, IL10, IL11, IL12A, IL13, IL15, IL16, IL18, IL1A, IL1B, IL1RN, IL2, IL3, IL33, IL4, IL6, IL7, INHA, INHBA, INHBB, JAG1, JAG2, KISS1, KNG1, LDHA, LEP, LIF, LTA, LTA4H, LTB, MDK, MMP1, MST1, NDP, NGF, NMU, NPFF, NRG1, NTF3, NTF4, NTS, OSM, OXT, PDGFA, PDGFB, PENK, PGF, PMCH, PNMT, POMC, PPBP, PPY, PRL, PROC, PTDSS1, PTGDS, PTGES, PTGES2, PTGES3, PTGIS, PTGS1, PTGS2, PTHLH, PTN, PYY, RARRES2, RLN1, RLN2, RLN3, SCT, SDHA, SDHB, SDHC, SDHD, SST, TAC1, TAC3, TBXAS1, TGFA, TGFB1, TGFB2, TGFB3, THPO, TNF, TNFSF10, TNFSF11, TNFSF14, TNFSF18, TNFSF4, TNFSF8, TNFSF9, VEGFA, VEGFB, VEGFC, VIP, WNT1, WNT2, WNT3, WNT3A, WNT4, WNT5A, WNT7A, WNT7B, XCL1, XCL2

Column: aau4788_Data_file_S2.xlsx-decidua-villi_pairs-receptor_R
Caption: http://advances.sciencemag.org/cgi/content/full/4/10/eaau4788/DC1
Genes (230): ACKR1, ACKR2, ACKR3, ACKR4, ACVR1, ACVR1B, ACVR2B, ADGRB1, ADRA1D, ADRA2A, ADRA2B, ADRA2C, ADRB1, ADRB2, ADRB3, AGTR1, APLNR, AVPR1A, AVPR2, BDKRB1, BDKRB2, BMPR1A, BMPR1B, BMPR2, C3AR1, C5AR1, C5AR2, CALCRL, CCR1, CCR10, CCR2, CCR3, CCR5, CCR6, CCR7, CD27, CD4, CD40, CMKLR1, CSF1R, CSF2RB, CSF3R, CX3CR1, CXCR1, CXCR2, CXCR3, CXCR4, CXCR5, CXCR6, CYSLTR1, CYSLTR2, EDNRA, EDNRB, EGFR, EPHA1, EPHA2, EPHA3, EPHA4, EPHA5, EPHA7, EPHB1, EPHB2, EPHB3, EPHB4, EPHB6, EPOR, ERBB2, ERBB3, ESR1, ESR2, F2R, F2RL2, F2RL3, FAS, FGFR1, FGFR2, FGFR3, FGFR4, FLT1, FLT3, FLT4, FPR1, FPR2, FPR3, FSHR, FUZ, FZD1, FZD10, FZD2, FZD3, FZD4, FZD5, FZD6, FZD7, FZD8, FZD9, GALR2, GHR, GIPR, GLP2R, GPER1, GPR107, GRM2, GRM3, GRM4, GRM7, HCAR1, HCAR2, HRH1, HRH2, IFNAR1, IFNAR2, IFNGR1, IFNGR2, IGF1R, IGF2R, IL10RA, IL10RB, IL11RA, IL12RB1, IL13RA1, IL13RA2, IL15RA, IL18R1, IL18RAP, IL1R1, IL1R2, IL2RB, IL2RG, IL33R, IL4R, IL6R, IL6ST, IL7R, KDR, KISS1R, KIT, LEPR, LIFR, LPAR1, LPAR2, LPAR3, LPAR4, LPAR5, LPAR6, LTB4R, LTB4R2, LTBR, MC1R, MCHR1, MET, MPL, MST1R, NGFR, NMUR1, NOTCH1, NOTCH2, NOTCH3, NOTCH4, NPFFR2, NPY1R, NPY5R, NR3C1, NRP1, NRP2, NTRK1, NTRK2, NTRK3, NTSR1, NTSR2, OPRK1, OPRM1, OSMR, OXGR1, OXTR, PAQR3, PAQR4, PAQR5, PAQR6, PAQR7, PAQR8, PDGFRA, PDGFRB, PGR, PRLR, PTGDR, PTGDR2, PTGER2, PTGER3, PTGER4, PTGFR, PTGIR, PTH1R, PTH2R, PTPRB, PTPRZ1, RXFP1, S1PR1, S1PR2, S1PR3, S1PR4, S1PR5, SCTR, SDC3, SSTR1, SSTR2, SUCNR1, TACR1, TACR2, TBXA2R, TEK, TGFBR1, TGFBR2, TGFBR3, TNFRSF10A, TNFRSF10B, TNFRSF10C, TNFRSF10D, TNFRSF11A, TNFRSF11B, TNFRSF14, TNFRSF18, TNFRSF1A, TNFRSF1B, TNFRSF4, TNFRSF8, TNFRSF9, VIPR1, VIPR2, XCR1

Column: aau4788_Data_file_S2.xlsx-list_of_potential_pairs-ligand
Caption: http://advances.sciencemag.org/cgi/content/full/4/10/eaau4788/DC1
Genes (316): ACER1, ACER2, ACER3, ADCYAP1, ADM, AGRP, AGT, ALOX5, ALOX5AP, AMH, ANGPT1, ANGPT2, ANGPTL1, ANXA1, APLN, AREG, ASAH1, ASAH2, ASAH2B, ASIP, AVP, BDH1, BDNF, BMP10, BMP15, BMP2, BMP3, BMP4, BMP5, BMP6, BMP7, BMP8B, BTC, C3, C5, CALCA, CCK, CCL1, CCL11, CCL13, CCL14, CCL15, CCL16, CCL17, CCL19, CCL2, CCL20, CCL21, CCL22, CCL23, CCL24, CCL25, CCL26, CCL27, CCL28, CCL3, CCL4, CCL5, CCL7, CCL8, CD40LG, CD70, CHAT, CLEC11A, CNTF, CORT, CRH, CSF1, CSF2, CSF3, CSH1, CSH2, CSHL1, CTF1, CTSG, CX3CL1, CXCL1, CXCL10, CXCL11, CXCL12, CXCL13, CXCL16, CXCL2, CXCL3, CXCL5, CXCL6, CXCL8, CXCL9, CYP19A1, CYP2S1, DDC, DEFB4A, DLK1, DLL1, DLL3, DLL4, EDN1, EDN2, EDN3, EFNA1, EFNA2, EFNA3, EFNA4, EFNA5, EFNB1, EFNB2, EFNB3, EGF, ENPP2, EPO, EREG, F2, FASLG, FGF1, FGF10, FGF11, FGF12, FGF13, FGF14, FGF16, FGF17, FGF18, FGF19, FGF2, FGF3, FGF4, FGF5, FGF6, FGF7, FGF8, FGF9, FLT3LG, FSHB, GAL, GALP, GCG, GH1, GH2, GHRH, GHRL, GIP, GLS, GLS2, GLUD1, GLUD2, GNRH1, GNRH2, GRP, HBEGF, HCRT, HDC, HEBP1, HGF, HPGDS, HSD11B1, HSD17B1, HSD17B2, HSD3B1, IAPP, IDH1, IDH2, IFNA1, IFNA10, IFNA13, IFNA14, IFNA16, IFNA17, IFNA2, IFNA21, IFNA4, IFNA5, IFNA6, IFNA7, IFNA8, IFNB1, IFNG, IFNW1, IGF1, IGF2, IL10, IL11, IL12A, IL12B, IL13, IL15, IL16, IL17A, IL18, IL1A, IL1B, IL1RN, IL2, IL3, IL33, IL4, IL5, IL6, IL7, IL9, INHA, INHBA, INHBB, INHBC, INS, INSL3, INSL5, JAG1, JAG2, KISS1, KNG1, LDHA, LEP, LHB, LIF, LTA, LTA4H, LTB, MDK, MLN, MMP1, MMP13, MST1, NDP, NGF, NMB, NMS, NMU, NPB, NPFF, NPS, NPVF, NPW, NPY, NRG1, NTF3, NTF4, NTS, OSM, OXT, PDGFA, PDGFB, PDYN, PENK, PGF, PMCH, PNMT, PNOC, POMC, PPBP, PPY, PRL, PRLH, PROC, PROK1, PROK2, PTDSS1, PTGDS, PTGES, PTGIS, PTGS1, PTGS2, PTH, PTH2, PTHLH, PTN, PYY, QRFP, RARRES2, RLN1, RLN2, RLN3, SCT, SDHA, SDHB, SDHC, SDHD, SST, TAC1, TAC3, TBXAS1, TGFA, TGFB1, TGFB2, TGFB3, THPO, TNF, TNFSF10, TNFSF11, TNFSF12, TNFSF14, TNFSF18, TNFSF4, TNFSF8, TNFSF9, TPH1, TRH, TSHB, UCN, UTS2, UTS2B, VEGFA, VEGFB, VEGFC, VEGFD, VIP, WNT1, WNT2, WNT3, WNT3A, WNT4, WNT5A, WNT7A, WNT7B, WNT9B, XCL1, XCL2

Column: aau4788_Data_file_S2.xlsx-list_of_potential_pairs-receptor
Caption: http://advances.sciencemag.org/cgi/content/full/4/10/eaau4788/DC1
Genes (332): ACKR1, ACKR2, ACKR3, ACKR4, ACVR1, ACVR1B, ACVR2A, ACVR2B, ADCYAP1R1, ADGRB1, ADGRB2, ADRA1A, ADRA1B, ADRA1D, ADRA2A, ADRA2B, ADRA2C, ADRB1, ADRB2, ADRB3, AGTR1, AGTR2, AMHR2, APLNR, AVPR1A, AVPR1B, AVPR2, BDKRB1, BDKRB2, BMPR1A, BMPR1B, BMPR2, BRS3, C3AR1, C5AR1, C5AR2, CALCR, CALCRL, CCKAR, CCKBR, CCR1, CCR10, CCR2, CCR3, CCR4, CCR5, CCR6, CCR7, CCR8, CCR9, CCRL2, CD27, CD4, CD40, CHRM1, CHRM2, CHRM3, CHRM4, CHRM5, CMKLR1, CNTFR, CRHR1, CRHR2, CSF1R, CSF2RA, CSF2RB, CSF3R, CX3CR1, CXCR1, CXCR2, CXCR3, CXCR4, CXCR5, CXCR6, CYSLTR1, CYSLTR2, DRD1, DRD2, DRD3, DRD4, DRD5, EDNRA, EDNRB, EGFR, EPHA1, EPHA2, EPHA3, EPHA4, EPHA5, EPHA7, EPHA8, EPHB1, EPHB2, EPHB3, EPHB4, EPHB6, EPOR, ERBB2, ERBB3, ERBB4, ESR1, ESR2, F2R, F2RL2, F2RL3, FAS, FGFR1, FGFR2, FGFR3, FGFR4, FLT1, FLT3, FLT4, FPR1, FPR2, FPR3, FSHR, FUZ, FZD1, FZD10, FZD2, FZD3, FZD4, FZD5, FZD6, FZD7, FZD8, FZD9, GALR1, GALR2, GALR3, GCGR, GHR, GHRHR, GHSR, GIPR, GLP1R, GLP2R, GNRHR, GPER1, GPR107, GRM1, GRM2, GRM3, GRM4, GRM5, GRM6, GRM7, GRM8, GRPR, HCAR1, HCAR2, HCRTR1, HCRTR2, HRH1, HRH2, HRH3, HRH4, HTR1A, HTR1B, HTR1D, HTR1E, HTR1F, HTR2A, HTR2B, HTR2C, HTR4, HTR5A, HTR6, HTR7, IFNAR1, IFNAR2, IFNGR1, IFNGR2, IGF1R, IGF2R, IL10RA, IL10RB, IL11RA, IL12RB1, IL12RB2, IL13RA1, IL13RA2, IL15RA, IL17RA, IL18R1, IL18RAP, IL1R1, IL1R2, IL2RA, IL2RB, IL2RG, IL33R, IL3RA, IL4R, IL5RA, IL6R, IL6ST, IL7R, IL9R, INSR, KDR, KISS1R, KIT, LEPR, LHCGR, LIFR, LPAR1, LPAR2, LPAR3, LPAR4, LPAR5, LPAR6, LTB4R, LTB4R2, LTBR, MC1R, MC2R, MC3R, MC4R, MC5R, MCHR1, MCHR2, MET, MLNR, MPL, MST1R, MTNR1A, MTNR1B, NGFR, NMBR, NMUR1, NMUR2, NOTCH1, NOTCH2, NOTCH3, NOTCH4, NPBWR1, NPBWR2, NPFFR1, NPFFR2, NPSR1, NPY1R, NPY2R, NPY4R, NPY5R, NR3C1, NRP1, NRP2, NTRK1, NTRK2, NTRK3, NTSR1, NTSR2, OPRD1, OPRK1, OPRL1, OPRM1, OSMR, OXGR1, OXTR, PAQR3, PAQR4, PAQR5, PAQR6, PAQR7, PAQR8, PAQR9, PDGFRA, PDGFRB, PGR, PRLHR, PRLR, PROKR1, PROKR2, PTGDR, PTGDR2, PTGER1, PTGFR, PTGIR, PTH1R, PTH2R, PTPRB, PTPRZ1, QRFPR, RXFP1, RXFP2, RXFP3, RXFP4, S1PR1, S1PR2, S1PR3, S1PR4, S1PR5, SCTR, SDC3, SSTR1, SSTR2, SSTR3, SSTR4, SSTR5, SUCNR1, TAAR1, TACR1, TACR2, TACR3, TBXA2R, TEK, TGFBR1, TGFBR2, TGFBR3, TNFRSF10A, TNFRSF10B, TNFRSF10C, TNFRSF10D, TNFRSF11A, TNFRSF11B, TNFRSF14, TNFRSF18, TNFRSF1A, TNFRSF1B, TNFRSF25, TNFRSF4, TNFRSF6B, TNFRSF8, TNFRSF9, TRHR, TSHR, UTS2R, VIPR1, VIPR2, XCR1
